Gene lists read by software from the paper's tables and supplementary files (Rummagene). Names were converted to human gene symbols, whatever the organism studied; row order is not kept.

Genes (856): CYP3A5, MAOA, PLEC, NDC80, RRM1, CDK5R1, TFF3, DAB2, BCHE, SERPINA3, TGFB1I1, CCNB1, TMEM106C, CFD, DTL, CD52, HEG1, PEBP4, CH25H, ESAM, RAMP2, DUSP1, CDH2, IGFBP6, PRC1, ZNF670, AXL, GCH1, CEL, LSP1, CD36, KIF2C, SUV39H2, DLC1, LIG1, FMOD, RAB3B, C6, GAS2L3, SACK1D, TOX, TNFRSF1A, DNASE1L3, DCN, ZNF367, RAD51, ENO2, TIE1, CDKN2A, ACYP1, PCNA, VWF, PLAT, HAUS8, CTHRC1, HSPB3, EPCAM, CCDC69, MCM8, PLXDC2, TFAP2A, RASSF6, AQP9, BEX2, AQP3, C16orf89, CEP55, GHR, ALDH2, S100B, NMU, IGSF9, MAP7D2, KCNH8, RBPMS, CENPA, SLC36A4, CHRDL1, NKX2-2, HOXC6, SLCO2A1, SELPLG, PSPH, ENG, CDCA8, TMEM71, GJA1, ILK, MAL, ZMAT4, S100A10, SERPINF1, MYO3A, ESRP1, SYNPO, TPX2, ELL2, NRSN1, FXYD1, CHEK1, GABARAPL1, CAT, NPR1, BRCA1, TOP2A, PFN2, ITGB2, STMN2, HOXD10, FHL5, ITPR1, MAP2, CRMP1, ANPEP, ABLIM3, TIMELESS, RIMS2, PSAT1, IL6ST, ERCC6L, FEN1, IL32, NELL1, DPT, PTPRB, KIF18A, ARHGAP11A, MYOF, DONSON, KIF23, RARRES2, DNMT3B, NCAPH, PTGER2, PRR11, EXO1, CENPK, NCAPG2, ZBTB16, TMEM120A, GAS7, CD74, A2M, SPC25, PLA2G1B, TMEM97, TTK, MELK, MYB, GAS1, IGFBP2, TNNC1, RMI1, SHCBP1, ST18, LMNB1, GLT8D2, AQP1, CBFA2T2, CCNA2, ZNF711, CKS2, CD24, CFH, AKR1C3, EZH2, CHAF1B, ABCA6, MT1M, RIMBP2, ASCL2, EYA2, MMRN2, PBK, ATAD2, PKIB, C5orf34, CA3, RACGAP1, GEN1, E2F8, RETSAT, APLP1, PMP22, WDR76, RNF182, BEST3, RFC4, ZSCAN16, SCGB2A1, NRP1, INMT, KNTC1, TIMP4, RAC2, CSGALNACT1, TPD52, SYT4, EYA1, ACTG2, PAPSS2, DPP4, MYOCD, NUSAP1, CCDC14, GIMAP6, CACNA1B, SERPING1, SYNC, UPF3B, EDNRA, BRIP1, MFAP4, FCN1, E2F7, SCN2A, MFAP5, MLLT11, SCN7A, SERPINA1, KIF15, GLRX, HSPB7, COX7A1, CXXC4, ALDH1A1, SLC2A3, GAD1, USP1, ZEB2, CPA3, CLGN, CKAP2L, BEX1, DLX5, RPRM, CDH5, LTBP4, SPARCL1, GPX3, HAUS1, PHYHD1, VRK1, BUB1, SCN4B, TROAP, MAOB, EMILIN1, ARHGDIB, SPAG5, DEPDC1, ST3GAL1, THBS1, WIF1, SKP2, PRTFDC1, FANCG, TACC3, SEMA3C, RALYL, GMNN, STAT6, PTGIS, TIPIN, WASF1, HOXA10, PMAIP1, CDKN3, DDR2, GPD1, IL4R, HOXD11, SRPX, EPHA2, GPIHBP1, UBE2T, HPGD, LATS2, AP3B2, RNFT2, PDE2A, MSRB3, PPBP, PGAP1, SEMA5A, BARD1, TAGLN, RRAD, B3GNT5, CDCA7L, SMC2, CDCA3, SYNE1, NR3C2, PLTP, MYOT, ISL1, ANXA6, LCN2, TUFT1, COL6A1, DLGAP5, DNAJC6, AHNAK, BIRC5, HMMR, LHX2, BIN2, SYT14, ACSL5, PALMD, MYH11, ANG, MCM10, CST3, DLX6, ZYG11A, INA, CNFN, SKA3, TGFBR2, CSRP1, SCGN, UMODL1, PCLO, CDO1, FAT4, ITGB3BP, TCERG1L, NEDD9, NPY1R, BRIX1, ADH1C, YAP1, SLIT3, MDK, LMNB2, STEAP4, MCM4, ZNF713, SAXO6, DNAJC12, OCIAD2, PPARG, PLK4, CENPM, CA2, RGN, GPR146, DES, CX3CR1, KPNA2, ADAMDEC1, ANKRD29, TOPBP1, TRHDE, KIF14, POLE2, MSN, BAIAP2L1, ELAVL4, CRIM1, TUBB2B, ITGA5, CDT1, CA4, CDC25C, MND1, BUB1B, PPP1R3C, FIBIN, MCM2, NUP62CL, PSRC1, HSPB2, CCDC80, POLD4, FPR1, CELF4, G0S2, FAM107A, C7, SSX2IP, OGDHL, HBB, NDRG2, UGT8, SIX4, SELENBP1, SASS6, PCSK1, SCGB1D2, COCH, MKI67, RNF128, EPB41L2, NTN4, OSMR, ELOVL4, HOXC9, PLS1, PAQR4, GINS1, IL7R, CDC7, CD34, MAD2L1, GHRH, SLCO5A1, PRAME, HJURP, RAD54B, ASPM, WEE1, HMGB2, TCF19, CYTL1, SOX1, SERPINB6, SCARA5, KIF5C, WDHD1, ICAM2, C1S, GLIPR2, ABCA8, INSM1, IGF2BP3, TAGLN3, TET1, NUP155, TRIT1, CHGB, SCG2, SCG3, CDCA5, LGSN, GLIPR1, FABP3, PROM1, DLK1, NLRP11, SKA1, RASSF2, GTSE1, ESPL1, ZIC2, ZYX, MTHFD2, PGBD5, CKAP2, IMMP1L, OMD, OSR1, ZCCHC24, PIGR, EVI2B, FOXM1, AURKA, EFEMP1, CHMP4C, CELSR3, NRTN, AGTR1, ECT2, MNX1, RGS17, CCNB2, RAD54L, NCAPG, OLFML1, EPHA7, CXADR, SSPN, PDK4, APOBEC3B, ABCG2, CEP72, CEP97, MMP12, UBE2C, LAMA2, KCNA1, HLF, OIP5, SNAP25, PTGDS, TGFBR3, CBX2, CLIC3, ENPP2, MGP, BLVRB, PRKCD, TRIM36, DBF4, ANLN, HEPH, GGH, BLM, IL17RB, AURKB, FZD3, INHBE, MEX3B, MGLL, SIRPA, ACTL6B, PDZK1IP1, S100A16, DLL3, RRM2, PDGFRB, GRHL2, LAPTM5, MYADM, IGFBP4, DKK3, RDM1, SPRY2, PARM1, GADD45B, CENPE, GDF10, S100A11, RBMS3, SYNM, TFPI, C2orf15, DDC, PRIM1, PLA2G2A, MVP, SIX1, ADRB2, KIF1A, ACTA2, RHOB, CXCR2, ONECUT2, SH3GL2, P2RY13, DPYSL5, CAB39L, CRISPLD2, DCX, ARRB1, ADH1B, POLQ, MYEF2, FANCL, ZNF738, THBD, LYVE1, CFP, LCP1, ABI3BP, CDCA2, DAAM2, RLN2, ATP1A2, GRP, MYC, JAM2, MMRN1, CASQ2, ANGPTL1, WFDC1, PIP, F3, MCM6, SCG5, ACVRL1, FEZ1, TRIM9, TRIP13, OLFML3, EMCN, CD93, NEK2, EDNRB, C3, EMP1, CDCA7, TFPI2, APBB1IP, SMC4, HSPA12A, ZFP36L2, CYP4B1, PPP1R14A, NKAIN2, FAM111B, C1orf162, KLF9, CENPV, LPAR1, PLK1, IL1R2, RBP1, PTPN14, VIPR1, KIF20A, TNS1, ZFPM2, RSPO3, ARL6IP6, PTGS2, ITGA8, PYGM, CHRNA5, ABCB1, LTF, CENPL, GPR158, PAFAH1B3, SH3BGRL, APOD, LMOD1, DPP10, PLN, GNG4, NOSTRIN, CD44, RAB39B, CLU, OGN, CENPI, NNMT, LGALS1, FLVCR1, PRELP, GNG11, TCF21, LRP8, CCDC34, BIK, ASPA, DSCC1, CAV1, PPM1E, ZNF92, CLDN3, FNBP1L, LAMB2, HYAL1, AOX1, SASH1, JUNB, FOS, FANCI, HELLS, SERTAD4, SGK1, RAD51AP1, FOXG1, VSIG4, ZWINT, CDC45, GDAP1, STIL, PGC, TIMP3, PRDM13, COL6A2, CCNE1, ITM2A, S100A12, PECAM1, FBLN5, AOC3, PODN, PCDH8, FIGNL1, FBLN1, ZNF165, RBP4, PODXL2, CDC6, SEC11C, C1R, SNRPD1, LDB2, PAMR1, HES6, GPRC5A, SRD5A1, TGM2, CNKSR3, NAP1L2, MYBL2, NRCAM, PDGFRA, PGM5, PAX6, ASF1B, KANK3, RRAS, FANCA, HEPACAM2, EMP3, GPR19, SOX4, STMN1, SOX11, TMEM47, SYT13, NEUROD1, RCC2, KLF2, MANEAL, STOM, GGCT, EHD2, GPX2, PCP4, RNASEH2A, CD37, PCSK2, CCL2, F13A1, FAM3B, CDA, SYT1, RNASE1, COLEC12, LY6E, POU3F2, UCHL1, NT5E, SDR42E1, NEXN, LRRN4CL, CXCL12, S100A9, CDK1, PIK3R1, IL1R1, ELOVL2, RAB3IP, KCNMB2, E2F1, PTPRM, FOSB, MEST, NOL4, PLLP, LRP1, ZDHHC13, ZFP36, SCN3A, CCL21, ELAVL3, RHPN2, DEPDC1B, FGF7, RECQL4, SIX3, ACTC1, FLNC, FCN3, BAG3, NEIL3, ZWILCH, HP, DSP, IFITM2, ALOX5AP, GIMAP8, EGR1, RIBC2, NUF2, MRGPRF, ADAMTS1, COL11A1, MEF2C, CXCL13, KCNC1, ELAVL2, HOXB8, CNTNAP2, VIM, CYBRD1, F10, GYPC, MYLK, MYL9, GINS2, TMPO, MMP2, CSRNP1, PLEKHG4B, FABP4, CENPF, NETO2, CENPH, CHML, EFEMP2, AREG, CNN1, SPC24, OVOL2, TPM2, S1PR1, SLC10A4, PSIP1, TYMS, KIT, TSC22D3, FHL1, SAMD4A, RNF183, ABLIM1, GPD1L, IGF1, ASCL1, CCND2, CHGA, HSPB8, MSH2, CDKN2C, PEX5L, PROX1, SLC27A2, RFC3, HOOK1, ITIH5, S100A8, SERPINA5, CAV2, ACOX2, ARHGEF19, FOXA1, RBBP8, WWTR1, PEG10, KIF11, MPHOSPH9, CDC20, DEK, GPM6A, KIF4A, EPAS1, HSPB6, MARCO, CCNE2, PEG3, ITGAM, ACTL6A, HMGB3, ABCA9, PAX9, RAB31, FBXO5, MAMDC2, DIRAS2
Column: Table1.xlsx-Table_S1-Unnamed_1

Genes (186): C14orf132, AGPAT4, CMPK1, CD160, CD84, INKA1, PPCDC, DPM2, GNG7, BMP8A, RAP1GAP2, DST, SSH2, S1PR3, DCPS, FGFBP2, NHERF1, LDHC, NOP53, STXBP2, IER3, SLC2A11, CPT1B, LRPPRC, WDR55, TMEM158, GCN1, HEATR3, SLX4, HLX, FLYWCH1, ANXA1, TM9SF4, IFITM2, JMJD1C, DHCR24, CCR6, EEPD1, CD300LF, COLEC12, SMIM5, ARHGAP31, GNAQ, NPC2, RPA1, CMTM7, VPS16, SORCS3, DSC1, FCGR1A, BAMBI, H2BC11, TAGAP, COPS3, SHD, PHF19, CDC16, SLC25A13, NDUFA2, TCP11L1, SH3TC1, ZKSCAN4, B3GAT1, ZGRF1, WIPI1, PLLP, MYLK, KREMEN1, HP, SP110, RAB37, PTPN7, C12orf57, CLIP4, IGSF6, APOL4, ZNF91, SELENBP1, MRPL38, P2RY13, GALNT10, PILRA, APMAP, ARRDC2, FBXO6, DAGLA, IL10RA, BTN3A2, M6PR, DOK4, TDRD9, AKT1, TNNT3, C17orf67, DENND3, HIP1, TPRG1L, MAPK3, MARCHF1, TNNT1, AEBP1, RHNO1, CDH2, FPR1, FAM167A, SHARPIN, SPDL1, TNFRSF10D, BTN2A2, DEGS1, CPNE2, NLRC4, H4C8, OTX1, DDX56, AKAP13, AKAP10, SIGLEC5, VNN1, RGL1, MAD2L1BP, FBXO33, AKAP7, DNMBP, IREB2, PLPPR2, RYBP, TCN2, USB1, LGALS9B, STAT1, KLRC2, RPS26, SLC39A3, VCL, CDH1, GPNMB, NOD2, SLCO3A1, C21orf58, SLC25A29, GCNT1, VAMP5, CDA, NUDT2, ZNF333, PEX19, CDK19, METTL4, DYRK4, LOXL3, EIF3B, PSAT1, PSRC1, ZDHHC7, GBP2, LILRB3, H2BC12, RGL4, PHF24, CAND2, HNRNPH1, PSME4, YWHAH, TUT7, FAM20C, PSMB10, AS3MT, SMAP1, MYBL1, GNPTAB, ETFB, RNF141, MBTPS1, MUC1, PPM1F, PNMA1, RAB36, TXN, DOCK5, KLF11, LPAR2, GAL3ST4, GBP1, CD300E, ST8SIA4
Column: Table1.xlsx-Table_S3-Table_S3_SCLC-related_genes_screened_by_MR_analyses

Genes (5): HP, PLLP, PSAT1, PSRC1, COLEC12
Column: Table1.xlsx-Table_S4-Unnamed_3; Table1.xlsx-Table_5-Unnamed_3; Table1.xlsx-Table_6-Unnamed_3; Table1.xlsx-Table_7-Unnamed_8

Paper: PMC11769988
